Paper: PMC11024917
Gene lists read by software from the paper's tables and supplementary files (Rummagene). Names were converted to human gene symbols, whatever the organism studied; row order is not kept.

Column: main.nxml-Table_1-Gene
Genes (12): ADAMTSL3, ATXN1, FUT2, LIPC, LTN1, MTHFR, NDRG4, NKAPL, POM121L2, SOAT1, SORT1, WSCD2

Column: main.nxml-Table_3-Gene
Genes (7): ALG12, HLA-DQB1, HLA-DRB1, HLA-DRB5, LYST, ZBED4, ZSWIM6

Column: mmc1.pdf-1-Gene
Genes (10): ATAD3B, CALN1, CTNNA3, EPN2, FOXP1, GALNT13, GALNT17, KCNMA1, PCDH15, WNT3

Column: mmc2.xlsx-Table_S2-Unnamed_3
Genes (185): ABCA5, ADAM10, ADGRV1, AGO1, AGO4, AK4, ANAPC7, ANK3, ANKLE2, ANKRD23, ANO4, ARHGAP28, ARID1B, ARL3, ASAP1, ATP2A2, ATP2B2, ATP6V1E2, ATXN1, BACH2, BBX, BCL11A, BCL11B, C9orf57, CACNA1C, CACNA1I, CACNA1S, CACNB2, CALD1, CALN1, CBLB, CHRNA3, CIB4, CLEC17A, CNTN4, COLEC12, COQ10B, CPNE7, CR1, CR1L, CREB5, CSMD1, CWC27, DCC, DDR1, DENND4A, DGKI, DPYD, EFHC1, EFNA5, EHMT2, ENOX1, EPN2, ERBB4, ERC2, ERLIN1, ETF1, FADS2, FANCA, FHIT, FOCAD, FOXP1, FUT2, GALNT10, GID4, GNG7, GULP1, H2AC6, HFE, HLA-DQA2, HS6ST1, IGF2BP3, KALRN, KCNMA1, KDSR, KHDRBS2, KLF17, KLHL29, LIPC, LRFN5, LRP1B, LTN1, MACROD1, MAD1L1, MAML3, MAN2A1, MECR, METAP1D, MFAP3, MGAT3, MOSMO, MYO5A, NAB2, NAV2, NCAM1, NDRG4, NDUFAF2, NELL1, NFIB, NHLH1, NKAPL, NLRC5, NOL4, NOL4L, NPC1, NUCB2, OLFM3, OPCML, OSBPL10, PCLO, PCSK5, PDE4B, PEPD, PHF21A, PI16, PIK3C2A, PLCH2, POM121L2, POU6F2, PPP2R2B, PPP2R3A, PRICKLE2, PRKG2, PRMT3, PSD3, PTPRD, PTPRN2, QPCT, RAI1, RASIP1, RASSF1, RBFOX1, RBM6, RHBDL3, RIMS1, RIT1, RORA, RPAIN, SATB2, SDCCAG8, SF3B1, SHANK3, SIPA1L3, SLC4A10, SLC5A7, SLC8A1, SLIT3, SMG6, SOBP, SORT1, SPATA6L, SPATS2L, SPECC1, SPOCK1, SRPK2, ST3GAL1, STAG1, STK4, SUFU, SULT6B1, SYNE1, TBC1D5, TCAIM, TCF7L2, TENM2, TENM3, TET2, THSD4, THUMPD2, TRANK1, TSPAN18, TTC12, UTRN, UXS1, WBP1L, WWP2, ZBTB7B, ZCCHC14, ZDHHC2, ZDHHC20, ZFAND2B, ZFTRAF1, ZNF385D, ZP1, ZSWIM6

Column: mmc2.xlsx-Table_S2-Unnamed_7
Genes (188): ABCC8, ABHD17C, ACYP2, ADAMTSL3, ADGRB3, AGBL4, AGBL5, AKT3, ALMS1, ANKS1B, AP2B1, APBA1, ASIC1, ATAT1, ATXN7L1, AXDND1, B9D1, BACE2, BANK1, BBX, BNIP3L, BRD3, BRSK2, C2, CACNB2, CADM2, CALN1, CCBE1, CCDC102B, CDH13, CDK2AP1, CLIP1, CNTN1, CNTN4, CNTNAP5, COL21A1, COLGALT2, CSMD1, CTNNA2, CTNNA3, CTNND1, CYB561D1, DLG1, DNAH1, DOCK3, DPP6, DSCAM, DST, EFNA5, ENOX1, EPC2, EXOC4, FARSB, FBXL17, FES, FMN2, FOXO6, FOXP1, FRY, FURIN, GABBR2, GALNT10, GALNT2, GAS7, GIGYF2, GLB1L2, GPC6, GPM6A, GRIN2A, GTF2A1, HCN1, HECTD1, HLA-DQB1, HLA-DRB5, HOMER2, IGSF9B, IMMP2L, IP6K3, ITIH3, JPH3, KALRN, KIAA1549, KIRREL3, KLF12, LARGE1, LIMA1, LIMK2, LPP, LRP1B, LRRC4B, LRRN2, LRRTM4, MAD1L1, MAGI2, MAPKAPK3, MEF2C, METTL9, MINDY2, MMD, MMP16, MPHOSPH9, MSI2, MSRA, MTHFD1L, MTHFR, MYO16, NALCN, NEGR1, NFIX, NGEF, NPAS3, NRG2, NT5C2, NTM, OLA1, OR5V1, ORC5, PCBP3, PCDH15, PCDH7, PCNX1, PDE4B, PDGFD, PDIA6, PFKFB2, PITPNC1, PLCB2, PLCB4, PLCL1, POLN, POM121L2, PPP2R2B, PPP2R3A, PRDM14, PRICKLE2, PRKG1, PSORS1C1, PTBP3, PTER, PTK2B, QKI, RAB11FIP5, RBPJ, RCN1, RERE, RGS6, RUSC2, SAMD4A, SEMA6D, SGCD, SLC6A6, SLCO6A1, SNX29, SOAT1, SORCS3, SOX5, SP4, SPECC1, SPOCK3, SPRED2, STXBP4, STXBP5L, SYNE1, SYT16, TACC2, TBL1XR1, TCF4, TENM2, TMC2, TMEM132D, TNIK, TRPC4, TRPS1, TSBP1, TSPAN2, UBE2G1, WNT3, WSCD2, XYLB, YPEL1, YWHAB, ZCCHC14, ZCCHC17, ZNF385B, ZNF638, ZNRF3, ZSCAN23, ZSWIM6

Column: mmc3.xlsx-Table_S4-Unnamed_2
Genes (172): ABCA5, ADAM10, ADGRV1, AGO1, AGO4, AK4, ANAPC7, ANK3, ANKLE2, ANO4, ARID1B, ARL3, ASAP1, ATP2A2, ATP2B2, ATP6V1E2, ATXN1, BACH2, BBX, BCL11A, BCL11B, C9orf57, CACNA1C, CACNA1I, CACNA1S, CACNB2, CALD1, CALN1, CBLB, CHRNA3, CIB4, CLEC17A, CNTN4, COLEC12, COQ10B, CPNE7, CR1, CR1L, CREB5, CWC27, DCC, DDR1, DENND4A, DGKI, DPYD, EFHC1, EFNA5, EHMT2, EPN2, ERBB4, ERC2, ERLIN1, ETF1, FADS2, FANCA, FHIT, FOCAD, FOXP1, FUT2, GALNT10, GID4, GNG7, GULP1, H2AC6, HFE, HLA-DQA2, HS6ST1, KALRN, KCNMA1, KDSR, KHDRBS2, KLF17, KLHL29, LIPC, LRFN5, LRP1B, LTN1, MACROD1, MAML3, MAN2A1, MECR, METAP1D, MFAP3, MGAT3, MOSMO, MYO5A, NAV2, NCAM1, NDRG4, NDUFAF2, NELL1, NFIB, NHLH1, NKAPL, NLRC5, NOL4, NOL4L, NPC1, OLFM3, OPCML, OSBPL10, PCLO, PCSK5, PDE4B, PEPD, PHF21A, PIK3C2A, PLCH2, PPP2R2B, PPP2R3A, PRICKLE2, PRKG2, PRMT3, PSD3, PTPRD, PTPRN2, RAI1, RASIP1, RASSF1, RBFOX1, RBM6, RHBDL3, RIMS1, RIT1, RORA, RPAIN, SATB2, SDCCAG8, SF3B1, SHANK3, SIPA1L3, SLC4A10, SLC5A7, SLIT3, SMG6, SOBP, SORT1, SPATA6L, SPATS2L, SPECC1, SPOCK1, SRPK2, ST3GAL1, STAG1, STK4, SUFU, SULT6B1, SYNE1, TBC1D5, TCAIM, TCF7L2, TENM2, TENM3, TET2, THSD4, THUMPD2, TRANK1, TSPAN18, TTC12, UTRN, UXS1, WBP1L, WWP2, ZBTB7B, ZCCHC14, ZDHHC2, ZDHHC20, ZFAND2B, ZFTRAF1, ZNF385D, ZP1, ZSWIM6

Column: mmc3.xlsx-Table_S4-Unnamed_5
Genes (181): ABCC8, ABHD17C, ACYP2, ADAMTSL3, ADGRB3, AGBL4, AGBL5, AKT3, ALMS1, ANKS1B, AP2B1, APBA1, ARHGAP28, ASIC1, ATAT1, ATXN7L1, AXDND1, B9D1, BACE2, BANK1, BBX, BNIP3L, BRD3, BRSK2, C2, CACNB2, CADM2, CALN1, CCBE1, CCDC102B, CDH13, CDK2AP1, CNTN1, CNTN4, CNTNAP5, COLGALT2, CSMD1, CTNNA2, CTNNA3, CTNND1, CYB561D1, DLG1, DNAH1, DOCK3, DPP6, DSCAM, DST, EFNA5, ENOX1, EXOC4, FARSB, FBXL17, FES, FMN2, FOXO6, FOXP1, FRY, FURIN, GALNT10, GAS7, GIGYF2, GLB1L2, GPC6, GPM6A, GRIN2A, GTF2A1, HCN1, HECTD1, HLA-DQB1, HLA-DRB5, IGF2BP3, IGSF9B, IMMP2L, ITIH3, JPH3, KALRN, KIAA1549, KIRREL3, KLF12, LARGE1, LIMA1, LIMK2, LPP, LRP1B, LRRC4B, LRRN2, LRRTM4, MAD1L1, MAGI2, MAPKAPK3, MEF2C, METTL9, MINDY2, MMD, MMP16, MPHOSPH9, MSI2, MSRA, MTHFD1L, MTHFR, MYO16, NAB2, NALCN, NEGR1, NFIX, NPAS3, NRG2, NT5C2, NTM, NUCB2, OLA1, PCBP3, PCDH15, PCDH7, PCNX1, PDE4B, PDGFD, PFKFB2, PI16, PITPNC1, PLCB2, PLCB4, PLCL1, POLN, POM121L2, POU6F2, PPP2R2B, PPP2R3A, PRDM14, PRICKLE2, PSORS1C1, PTBP3, PTER, PTK2B, QKI, QPCT, RAB11FIP5, RBPJ, RCN1, RERE, RGS6, RUSC2, SAMD4A, SDCCAG8, SEMA6D, SLC8A1, SNX29, SOAT1, SORCS3, SOX5, SP4, SPECC1, SPOCK3, SPRED2, STXBP4, STXBP5L, SYNE1, SYT16, TACC2, TBL1XR1, TCF4, TENM2, TMC2, TMEM132D, TNIK, TRPC4, TRPS1, TSBP1, TSPAN2, UBE2G1, WNT3, WSCD2, XYLB, YWHAB, ZCCHC14, ZCCHC17, ZNF385B, ZNF638, ZNRF3, ZSCAN23, ZSWIM6

Column: mmc6.xlsx-Table_S9-Table_S9_The_578_SCZ-SNPs_with_the_signature_of_positive_selection_Related_to_Table_3
Genes (217): ABHD17C, ADAM10, AKAP6, AKT3, ALG12, ALMS1, AMBRA1, ANKFY1, ANKLE2, AP3D1, ARHGEF26, ARL3, ASAP1, ASIC1, ATXN1, ATXN7, BACE2, BANK1, BCL11B, BMPR1B, BRD1, BTN2A2, C1orf167, C2orf69, CACNA1C, CACNA1I, CALD1, CALN1, CAMK1D, CARMIL1, CDK2AP1, CHCHD6, CISD2, CNTN4, COL21A1, COL22A1, COQ10B, CSMD1, CYP26B1, CYP2D7, DCC, DNAH1, DNAJC11, DNER, DOCK3, DPP6, EFHC1, EFNA5, EMX1, ENOX1, EPN2, EPO, ERBB4, ESAM, EXOC4, FADS2, FBXO11, FEZ1, FHIT, FIP1L1, FOXO3, FOXP1, FRMD5, FUT2, FXR1, GATAD2A, GIGYF2, GKAP1, GLG1, GLT8D1, GSE1, H2AC6, HDAC4, HECTD1, HECW2, HIP1R, HLA-B, HLA-DMA, HLA-DQB1, HLA-DRB1, HLA-DRB5, IP6K3, IREB2, IRF3, ITPR3, JAM3, KCNQ5, KIAA1549, KIF21B, KIRREL3, KLF17, KLHL2, LETM2, LRRC4B, LTN1, MACROD1, MAU2, MLF2, MLXIP, MOSMO, MPHOSPH9, MSR1, MTHFR, MUCL3, MYO5A, NAB2, NCAM1, NDUFAF2, NEGR1, NEK1, NELL1, NFASC, NFIB, NKAPL, NOTCH4, NRG3, NSD3, NSUN6, NT5C2, NTRK3, OPCML, OSBP2, PAFAH1B1, PAK2, PBRM1, PCGF3, PDZRN4, PHACTR3, PI16, PIK3C2A, PLA2G15, PLCH2, PLCL1, POLN, POLR1H, PPFIA3, PPP2R2B, PRKD1, PRMT3, PSD3, PTER, PTPRD, PXDNL, QPCT, RALGPS1, RASIP1, RBFOX1, RBM6, RGS6, RIT1, ROBO2, RPAIN, SAMD3, SAMD4A, SCAPER, SCML4, SEC24A, SEMA6D, SFXN5, SGK1, SHISA6, SLC14A2, SLC5A7, SLC66A2, SLC9B1, SLIT3, SMG6, SNORC, SNTG2, SP4, SP7, SPATS2L, SPECC1, SPRED2, SPSB4, SRPK2, STAG1, STAU1, STK32B, STRN, STXBP5L, SUFU, SYNGAP1, TACC2, TCF19, TCF4, TENM3, THOC7, TMEM245, TNXB, TRIM26, TSNARE1, TSPAN18, TTYH3, UBAP2, UBE2D3, UBE2G1, USP6NL, VIPAS39, VIT, WHR1, WWOX, YWHAB, ZBED4, ZBTB20, ZCCHC7, ZDHHC20, ZFAND2B, ZNF365, ZNF407, ZNF638, ZNF804A, ZNRF3, ZP1, ZSCAN9, ZSWIM6, ZZEF1
